Paper: PMC10859099
Gene lists read by software from the paper's tables and supplementary files (Rummagene). Names were converted to human gene symbols, whatever the organism studied; row order is not kept.

Column: jir-17-721.nxml-Table_4-Unnamed_0
Genes (6): CCL3 CCL4 CCL5 CXCL10 CXCL11 CXCL9
